Paper: PMC6033928 (part 3 of 5)
Source: Rummagene, which extracts columns of genes from supplementary tables. Genes are given as human symbols even where the study used another organism, and not in the table's order.

Column: 41598_2018_28528_MOESM5_ESM.xlsx-Anti-correlated_Genes_P_0_05-Unnamed_126
Caption: Supplementary Data Set 4
Genes (57): ABHD5 AGK AKTIP ARF5 ATP6V0E1 ATP6V1F CHMP3 CNIH4 CTDSPL DYNLRB1 ECHDC1 ESRP1 FAM89B GEN1 GPR108 GPR137 HADHB HINT1 JMJD8 KCMF1 LAMP2 MAT2A MLH3 NDUFB2 OAZ1 OGG1 OTUD4 PABPC1 PAFAH1B1 PLEKHB2 PNISR PPP2R2A PRADC1 PRKAR2A PTCD3 RCE1 REEP5 RNF103 RNF149 RNF181 RTN4 RUSC1 SCRIB SKP1 SLC30A5 SSBP1 STAMBP SUCLG1 TAGLN2 TEX264 TMEM127 TTC17 UBP1 UQCR11 VAMP8 ZNF277 ZNF800

Column: 41598_2018_28528_MOESM5_ESM.xlsx-Anti-correlated_Genes_P_0_05-Unnamed_131
Caption: Supplementary Data Set 4
Genes (1961): AAAS ABCA1 ABCA6 ABCB4 ABCB7 ABCD3 ABCF3 ABCG8 ABHD15 ABHD16A ABHD4 ABI3BP ABRAXAS2 ACAD10 ACAD11 ACAP2 ACAT1 ACBD5 ACIN1 ACOX2 ACSS1 ACTR8 ACY1 ACY3 ADAM12 ADAM2 ADAM22 ADAM9 ADAMTS2 ADAMTSL2 ADD1 ADD3 ADGRB3 ADGRG2 ADGRG5 ADH5 ADRA1A AFG2B AFG3L2 AGAP3 AGAP5 AGGF1 AGO4 AGTPBP1 AICDA AIRE AKAP11 AKT2 AKTIP ALDH8A1 ALG1L2 ALG3 AMER1 AMOTL1 AMPD3 AMT AMZ2 ANAPC1 ANAPC4 ANKHD1 ANKRD10 ANKRD13A ANKRD13C ANKRD18A ANKRD23 ANKRD28 ANKRD44 ANKRD52 ANKZF1 ANO6 ANO9 ANP32A ANP32E AP1AR AP1G2 AP1M1 AP2A1 AP2M1 AP3B1 AP4B1 APBB1 APBB2 APLP2 APOBEC3D APOBEC3F APOBEC3G AQR AREL1 ARFGAP2 ARFGEF1 ARHGAP11A ARHGAP11B ARHGAP17 ARHGAP25 ARHGAP35 ARHGAP9 ARHGEF1 ARHGEF10L ARHGEF18 ARHGEF39 ARHGEF6 ARHGEF7 ARID2 ARID4A ARID4B ARL17A ARMH3 ARNT ARRDC5 ASB1 ASB13 ASB14 ASB7 ASCL4 ASH2L ASIC3 ASNS ASPHD2 ASPM ASXL1 ATAD5 ATF6B ATF7IP ATG13 ATG14 ATG2A ATG2B ATM ATMIN ATOSA ATP10D ATP2C1 ATP4A ATP5F1C ATP5IF1 ATP9B ATXN2 ATXN2L ATXN7L3 ATXN7L3B AURKB B3GALT5 B3GAT3 BACH2 BAK1 BANP BAZ1B BAZ2A BBS9 BBX BCAT2 BCL11A BCL11B BCL2 BCL7A BCLAF1 BCO2 BECN1 BEND7 BFSP2 BICRAL BIN2 BIRC5 BKGD BLM BMAL1 BMF BMP2K BNIP3 BNIPL BOD1L1 BPTF BRAP BRCA1 BRCC3 BRD3 BRD8 BROX BTLA BTRC BUB1 BUB1B BUB3 C14orf93 C17orf78 C1QTNF3 C1orf146 C2CD2 C2CD5 C2orf15 C2orf42 C2orf68 C3orf18 C5orf34 C6 CA6 CACNA1A CACNA2D3 CACNB1 CACNB2 CACNG5 CACYBP CADM2 CALCOCO1 CALHM4 CAMK2D CAMK2G CAMKK2 CAND1 CAPN7 CAPN9 CARD8 CARF CARMIL1 CARMIL2 CARMIL3 CARNMT1 CASC3 CASP2 CASS4 CASTOR2 CATSPERE CBFA2T2 CBL CBR4 CBX1 CCAR1 CCDC112 CCDC116 CCDC117 CCDC144A CCDC15 CCDC18 CCDC180 CCDC25 CCDC32 CCDC42 CCDC54 CCDC57 CCDC6 CCDC62 CCDC7 CCDC82 CCDC88A CCNB2 CCNB3 CCNE2 CCNF CCNG2 CCR5 CCR6 CD19 CD1D CD2 CD200R1 CD209 CD22 CD2AP CD37 CD3G CD4 CD8B CDAN1 CDC14B CDC16 CDC23 CDC5L CDCA2 CDCA3 CDCA7L CDH13 CDH23 CDHR5 CDK16 CDK5RAP3 CDK6 CDK7 CDYL CELF1 CENPA CENPC CENPE CENPF CENPI CEP104 CEP112 CEP120 CEP126 CEP128 CEP135 CEP152 CEP162 CEP192 CEP295 CEP43 CEP44 CEP63 CEP72 CEP78 CEP85L CERK CETP CFHR1 CGGBP1 CHD4 CHD8 CHD9 CHEK1 CHID1 CHML CHODL CHRNA3 CHST10 CIAO2A CIAO3 CIB3 CIITA CIP2A CIZ1 CKAP2L CKAP5 CKLF CLCC1 CLDND1 CLEC17A CLEC4M CLIP3 CLK2 CLN3 CLPX CMKLR1 CMKLR2 CMTM1 CNNM3 CNOT10 CNOT4 CNOT6 CNOT6L CNTN2 CNTRL COG4 COL11A1 COL19A1 COL21A1 COLQ CPAP CPEB1 CPLX3 CPSF6 CPT1A CREB1 CREB3L2 CREB3L3 CREBZF CRIP3 CRNKL1 CSAG2 CSDE1 CSE1L CSF1R CSNK1E CSNK2A3 CTAG2 CTC1 CTCF CTDSP1 CTDSP2 CTF1 CTNND1 CUL4A CUL7 CUL9 CXXC1 CXXC5 CYB561D1 CYBA CYLD CYP46A1 CYP4V2 CYREN CYSLTR2 CYTH3 DAAM2 DAXX DBF4B DCAF16 DCAF7 DCAF8 DCAKD DCANP1 DCLRE1B DCLRE1C DCP1B DCTN1 DDHD1 DDR1 DDX17 DDX42 DDX46 DDX56 DEK DENND11 DENND6A DEPDC1 DEPDC1B DGCR8 DGKE DHRS7C DHTKD1 DHX29 DHX30 DHX40 DHX57 DIAPH2 DIDO1 DIPK1A DIS3L DIS3L2 DLC1 DLG1 DLGAP5 DNAAF10 DNAI4 DNAJC11 DNAJC13 DNAJC16 DNAJC9 DNASE1 DNMT1 DNMT3A DNMT3B DOCK11 DOK3 DOP1A DPF2 DPP6 DPPA3 DPPA4 DPY19L3 DRC9 DRD4 DROSHA DSN1 DSTYK DTNB DTNBP1 DYRK1A DYRK1B DYRK2 E2F2 E2F5 ECPAS EDEM3 EDRF1 EEF1D EEF2K EFCAB13 EFCAB14 EFR3B EHMT1 EIF2AK1 EIF2AK2 EIF2B1 EIF2B5 EIF3D EIF4ENIF1 ELAC2 ELL3 ELMO1 ELMO2 ELP6 EMB EML2 ENTPD5 EPB41 EPB41L5 EPC1 EPC2 EPG5 EPHA1 EPHA8 EPM2AIP1 EPN2 EPRS1 EPS15 EPX ERBB2 ERBB3 ERBIN ERCC5 ERCC6L2 ERMAP ESCO1 ESR1 ETAA1 ETV4 EWSR1 EXOC4 EXOC7 EXOSC10 EXTL2 EZH2 F7 FAM111A FAM131B FAM13B FAM149B1 FAM161A FAM163A FAM167A FAM170A FAM219B FAM78A FAM86B2 FANCA FANCB FANCC FANCD2 FANCF FANCG FANCI FANCL FAP FASLG FBXL19 FBXO11 FBXO4 FBXO43 FBXO7 FBXW12 FBXW7 FCAMR FCER2 FCHSD1 FCRL1 FCRL3 FCRLA FDXR FGD4 FGF23 FGF6 FHIT FIGNL1 FIRRM FLAD1 FLCN FMNL3 FMR1 FNBP1 FNBP4 FNIP1 FOXJ3 FOXP1 FOXP3 FPGT-TNNI3K FRS2 FSD1 FTSJ3 FUBP3 FXR1 FXYD6 GABRE GAD1 GAL3ST4 GALC GALNT14 GATAD2B GATD1 GBP5 GCDH GCNT1 GDF10 GDPD5 GFRA2 GGA1 GGA3 GGT1 GHRL GID4 GID8 GIGYF2 GINS3 GINS4 GIT1 GIT2 GK5 GLE1 GLIS3 GNG2 GNG4 GOLGA2 GOLGA5 GOLGA8A GOLGA8B GOLGB1 GON4L GOPC GORAB GP5 GPATCH1 GPATCH8 GPBP1 GPC3 GPR174 GPR18 GPR63 GPR82 GPR83 GPRASP3 GRAMD2A GRB7 GRIA1 GRIN3A GRK4 GRM7 GRSF1 GSDMB GSDMD GSK3B GSTM4 GSX2 GTF2H4 GTF2I GTF3C3 GTSE1 GTSF1L GUF1 GYPE H1-7 H2AC21 H3C11 H4C13 HACD4 HARS2 HASPIN HAUS3 HAUS5 HCN3 HDAC1 HDAC5 HDAC6 HDAC9 HEATR5A HEATR6 HEATR9 HECA HECTD2 HELZ HEPACAM HERC4 HERPUD2 HEXA HHAT HIF1AN HINFP HIPK1 HK1 HLA-DMB HLA-DOB HLCS HMG20A HMGN3 HMHB1 HMMR HNRNPA1L2 HNRNPD HNRNPDL HNRNPM HNRNPR HNRNPUL1 HNRNPUL2 HOXA9 HOXB3 HPS3 HPS4 HPS5 HSD11B1L HSF4 HSFY2 HSPBAP1 HTATSF1 HTR3A HYKK IARS2 IDH1 IFNW1 IFT122 IFT25 IFT81 IGF1R IGLL1 IGSF3 IKBKE IKZF1 IKZF4 IL11RA IL16 IL17RE IL21R IL22RA2 IL26 ILDR1 ILRUN IMMT IMPG2 ING3 INO80 INPP1 INPP4A INPP5F INSR INTS11 INTS4 INTS6L INTS8 INTS9 IPCEF1 IRAG2 IREB2 IRF2 IRF5 IST1 ISY1 ITFG1 ITGB3BP ITGB7 ITIH1 ITSN2 JADE3 JAK3 JARID2 JAZF1 JRK JRKL KANK2 KAT2B KAT7 KCNA2 KCNAB1 KCNAB2 KCNIP2 KCNJ10 KCNK10 KCNQ5 KCTD3 KCTD7 KDM1A KDM1B KDM2B KDM3A KDM4A KDM4B KDM4C KDM4D KEL KHDC4 KHNYN KIAA0586 KIAA0753 KIAA1328 KIAA2013 KIF11 KIF18B KIF20A KIF20B KIF22 KIF23 KIF2A KIF2C KIF4A KIF4B KIF5A KIF5C KIFAP3 KIFC3 KIN KIRREL3 KIZ KLC4 KLF12 KLHL13 KLHL27 KLHL41 KLRC4 KMT2E KMT5C KNL1 KNOP1 KNTC1 KPLCE KPNA6 KPNB1 KRABD2 KRTAP13-1 KRTAP4-12 KRTAP5-3 KSR2 KTN1 KYAT3 L1TD1 L3MBTL1 L3MBTL3 LACC1 LAIR1 LANCL1 LAT LAX1 LBH LBR LCK LDB1 LDLRAD4 LETMD1 LGALS8 LIG1 LIMCH1 LIMD1 LIN7C LLGL2 LMAN2L LMBRD1 LMO2 LOC391322 LPCAT3 LPGAT1 LRCH3 LRIG2 LRRC37A LRRC37A2 LRRC37B LRRC58 LRRC75A LRRN3 LRSAM1 LRTOMT LSM14A LSM14B LTA LUC7L2 LUC7L3 LY75 LZTS2 MACF1 MACO1 MAD2L1BP MADD MAGEE1 MAMDC2 MAML1 MAN2A2 MAN2C1 MAP1LC3A MAP2K7 MAP3K1 MAP3K9 MAP4K2 MAPK8IP2 MARCKS MARF1 MARK2 MARVELD2 MAST1 MASTL MAU2 MAVS MBD2 MBD4 MBD5 MBTD1 MBTPS1 MCM3 MCM3AP MCM5 MCM7 MCM8 MCM9 MCMBP MCPH1 MDC1 MECR MED12 MED14 MED15 MED16 MED20 MED23 MED25 MEF2B MEF2C MELK MEN1 MEP1B METTL16 METTL3 MGA MGAT1 MGAT4B MGME1 MIA2 MIB1 MIEF1 MIF4GD MIGA1 MINDY1 MIOS MITF MKI67 MKRN1 MLANA MLLT6 MMS19 MOB1B MORC3 MPHOSPH8 MPPE1 MR1 MRE11 MRGPRX4 MRI1 MRM2 MROH1 MRTFA MS4A15 MSH2 MSH6 MSL1 MSL2 MTA1 MTA3 MTCP1 MTERF1 MTERF4 MTF2 MTIF2 MTIF3 MTM1 MTMR1 MTMR10 MTMR2 MTMR3 MTNR1B MTO1 MTREX MTRF1 MTX3 MVB12B MXD3 MYB MYBL1 MYBL2 MYEF2 MYF6 MYO5A MYRF MYSM1 N4BP1 NAA16 NAA40 NAA60 NAP1L1 NAP1L4 NAPB NASP NAT1 NAV2 NBAS NBEAL2 NBPF1 NBPF11 NBPF4 NBR1 NCAM1 NCAPD2 NCAPD3 NCAPG NCAPG2 NCAPH NCBP1 NCBP3 NCOA1 NCOA6 NCOA7 NCOR1 NCOR2 NCR3 NDC80 NDE1 NDRG3 NDST1 NDST2 NDUFAF7 NEB NEBL NEIL1 NEIL3 NEK1 NEK3 NEK4 NEK8 NELFCD NETO1 NEUROD2 NF1 NFATC2 NFATC3 NFIA NFIX NFRKB NFX1 NFYC NHSL1 NIBAN3 NIPA1 NKAP NKX2-2 NLRC3 NLRC5 NLRP4 NMT1 NOD1 NODAL NOL9 NONO NOTCH2 NOXRED1 NPAT NPHP3 NPHS2 NPNT NR1H4 NR2C1 NR2C2 NR5A1 NR6A1 NRDE2 NSD1 NSD2 NSD3 NSMCE4A NSUN5 NSUN6 NT5C3A NT5DC1 NTN3 NUB1 NUDT19 NUDT2 NUDT9 NUMA1 NUMB NUP133 NUP155 NUP205 NUP62 NUP85 NUSAP1 NVL ODF2 OFD1 OGA OLFML2A OMA1 OPRM1 OR13D1 OR1L8 OR2AE1 OR2AK2 OR2M7 OR2T10 OR2T4 OR51B6 OR56A5 OR5P2 OR6B2 OR7C1 OR8S1 OR9Q1 ORC2 ORC5 ORC6 ORMDL1 OSBPL5 OXCT1 OXNAD1 P2RY13 PABIR1 PABPC1L2B PABPC4 PACS1 PAK1 PALB2 PAN2 PAN3 PANK2 PAOX PAPOLB PAQR6 PAQR8 PARD3 PARD3B PARG PARN PARP1 PARP15 PARP16 PARP2 PARP6 PARP8 PARPBP PASK PATE3 PATJ PATL2 PATZ1 PAXBP1 PBRM1 PBX2 PCDHGA11 PCDHGA2 PCDHGC4 PCIF1 PCNT PCNX2 PCYOX1 PCYT2 PDCD6IP PDCD7 PDE1C PDE4C PDE4DIP PDE6B PDE7A PDIK1L PDLIM5 PDPR PDS5B PDXDC1 PEX26 PFKFB1 PFKM PGAP4 PGBD2 PGF PGLYRP2 PGPEP1 PGS1 PHACTR2 PHACTR3 PHAF1 PHAX PHC1 PHC3 PHF10 PHF12 PHF21A PHF3 PHF6 PHKA2 PHLPP2 PHOSPHO2-KLHL23 PI4KB PIDD1 PIF1 PIGB PIGG PIGL PIGZ PIH1D1 PIK3AP1 PIK3CD PIK3R4 PIKFYVE PITPNM2 PKD2L1 PKMYT1 PLA2G4C PLA2G6 PLAG1 PLAGL1 PLCD1 PLCL1 PLCL2 PLCXD2 PLD2 PLEKHA8 PLEKHH2 PLK4 PLPP4 PLPP6 PLSCR2 PMEPA1 PMS1 PNISR PNPLA6 POGZ POLA1 POLD3 POLDIP3 POLE POLH POLQ POLR2B POLR3G POM121 POMT1 POMZP3 POU2F1 POU2F2 PPFIBP2 PPHLN1 PPIP5K2 PPM1A PPM1J PPM1K PPP1R13B PPP1R21 PPP2R1B PPP2R3B PPP2R5C PPP2R5D PPT2 PPWD1 PRAMEF20 PRC1 PREPL PRIMPOL PRKAA1 PRKACB PRKAG2 PRKAR2A PRKCB PRKD2 PRKD3 PRMT5 PRMT7 PROCA1 PROX2 PRP4K PRPF40A PRPS1L1 PRPSAP2 PRR11 PRR14L PRR5L PSD4 PSIP1 PSMC3IP PSMC4 PSORS1C2 PSTPIP1 PTAR1 PTBP1 PTCH2 PTCRA PTDSS1 PTPA PTPN18 PTPN20 PTPRA PXK PYGO2 PYHIN1 QRICH1 QTMAN R3HCC1L R3HDM1 R3HDM2 RAB1A RAB39A RAB3GAP1 RABGAP1L RABGGTB RABL6 RAD17 RAD50 RAD9A RAG1 RALBP1 RALGPS1 RALGPS2 RALY RANBP10 RANBP6 RAP1GAP2 RAPGEF6 RASA1 RASA4 RAVER2 RB1CC1 RBAK RBL1 RBL2 RBM12B RBM23 RBM26 RBM27 RBM41 RBM6 RBP1 RC3H1 RCAN3 RCBTB1 RCBTB2 RCOR3 RDM1 RECQL RECQL5 REPIN1 RERE RESF1 RETSAT REV1 REXO4 RFC1 RFPL2 RFWD3 RFX5 RFX7 RGS10 RGS8 RHOF RIC1 RIC8A RICTOR RIGI RIMOC1 RIMS2 RIN3 RMDN2 RMND5A RNASEL RNF135 RNF144A RNF157 RNF168 RNF169 RNF182 RNF20 RNF207 RNF216 RNF31 RNF43 RNPC3 ROBO1 RPAP1 RPGRIP1 RPL31 RPL4 RPL7L1 RPRD2 RPS6KL1 RRM1 RSRC2 RTCA RTF1 RTKN2 RTL10 RTL5 RUBCNL RUFY1 RUFY2 RUMY1 RUNX1 S100PBP SALL2 SAMD3 SAP130 SAP30L SARDH SARS2 SART3 SATB1 SBF1 SBK1 SBNO1 SCAF11 SCARB1 SCML4 SCN2A SCRN1 SCYL3 SEC14L3 SEC16B SEC31B SEMA5A SEMA6C SEMA6D SENP6 SENP7 SERPINA10 SESN3 SESTD1 SET SETD1B SETD2 SETD5 SETDB1 SETDB2 SETMAR SEZ6L SF3B1 SF3B2 SFI1 SFXN3 SFXN5 SGIP1 SGO1 SGO2 SGPL1 SGSM2 SH2B1 SH2D3C SH3BP5L SH3GLB1 SH3KBP1 SH3RF2 SHC4 SHCBP1 SHISA5 SHMT1 SHPRH SHTN1 SIPA1L1 SIRPA SKIC3 SKP2 SLC12A9 SLC14A1 SLC16A12 SLC17A8 SLC1A2 SLC22A14 SLC23A3 SLC25A42 SLC25A45 SLC25A46 SLC25A52 SLC25A53 SLC27A1 SLC2A5 SLC30A6 SLC35D1 SLC35E1 SLC35E2B SLC38A1 SLC46A3 SLC4A1AP SLC4A8 SLC51A SLC5A11 SLC5A6 SLC60A2 SLC61A1 SLC7A3 SLC7A7 SLCO1A2 SLCO5A1 SLF2 SLFN12L SLITRK2 SLMAP SLTM SLX4IP SMARCA2 SMARCAL1 SMARCC2 SMARCD1 SMC2 SMC3 SMC4 SMC6 SMCO2 SMG6 SMN2 SMOX SMPD4 SNAP91 SNAPC3 SNRNP48 SNRPA SNUPN SNW1 SNX1 SNX10 SNX20 SNX29 SON SOS1 SOX4 SP100 SP140 SP140L SPAG5 SPAST SPATA31D1 SPATS2L SPDL1 SPDYE1 SPDYE2B SPECC1 SPECC1L SPEM1 SPG7 SPIC SPMIP4 SPMIP7 SPN SPSB4 SPTAN1 SRBD1 SRC SRD5A1 SREBF1 SRSF1 ST7 ST7L ST8SIA1 STAG1 STAG2 STAG3 STAM2 STAMBPL1 STARD10 STAU1 STEEP1 STIM2 STIP1 STK17B STK36 STK38 STK4 STRA6 STRADA STRIP1 STX17 STX1B SUDS3 SUFU SUGP1 SUGP2 SULT1A1 SUN1 SUPT16H SUPT20H SUSD3 SUSD4 SUV39H1 SUV39H2 SUZ12 SYBU SYDE2 SYNGAP1 SYNRG SYTL5 TAB1 TAC4 TACC1 TACC2 TACC3 TADA2A TAF1C TAF4 TAF8 TAOK3 TARBP1 TAS2R20 TAS2R41 TASOR TATDN2 TBC1D10C TBC1D12 TBC1D13 TBC1D17 TBC1D2B TBC1D31 TBC1D3H TBC1D5 TBC1D9 TBCCD1 TBCK TBL1X TBX5 TCEANC TCEANC2 TCF20 TCF3 TCF7 TCHP TCL1A TCL1B TCOF1 TCP11L2 TCTN1 TDRD1 TDRD6 TEKTIP1 TENT2 TEP1 TEPSIN TERF2 TESK2 TESMIN TFAP2A TFCP2 TFEB TFEC TFR2 TGM5 THADA THAP6 THOC2 THOC5 THPO THRAP3 THUMPD1 TIAM2 TIMD4 TIMELESS TJP3 TKTL2 TLCD3B TLCD4-RWDD3 TLCD5 TLE3 TLE6 TLR6 TMCO4 TMCO6 TMEM131L TMEM134 TMEM156 TMEM175 TMEM200A TMEM25 TMEM254 TMEM260 TMEM44 TMEM65 TMEM74B TMEM80 TMEM94 TMOD2 TMPO TMPRSS13 TMUB2 TMX3 TNFRSF14 TNFSF4 TNPO3 TNRC6B TNRC6C TNS3 TOP2A TOP2B TOPBP1 TOPORS TP53 TPP1 TPP2 TPR TPTE2 TPX2 TRAF5 TRAK1 TRANK1 TRAPPC11 TRAPPC2 TRAPPC9 TRIB2 TRIL TRIM28 TRIM33 TRIM42 TRIM52 TRIM6 TRIM60 TRIM62 TRIM65 TRIM66 TRIM74 TRIP11 TRIP4 TRIQK TRMT11 TRMT2B TRMT9B TRMU TRNT1 TROAP TRPC4AP TRPM7 TRPV1 TRPV3 TSC2 TSC22D4 TSHZ1 TSPYL5 TTC12 TTC13 TTC14 TTC21B TTC27 TTC31 TTC7A TTF1 TTI1 TTK TTLL4 TTYH1 TUBGCP3 TUBGCP6 TUFT1 TULP3 TUT4 TXK TYK2 TYW1 TYW3 UBA7 UBASH3A UBD UBE2G1 UBE2I UBE2Q1 UBE2R2 UBE3A UBFD1 UBN1 UBOX5 UBP1 UBR2 UBR5 UBR7 UBTF UCP2 UHMK1 ULK1 UNC119 UNC119B UNC13D UNC45A UNKL UPF2 UPF3A UPP2 USP15 USP19 USP20 USP22 USP24 USP30 USP35 USP40 USP48 USP6 USP8 USP9X USPL1 UXS1 VAMP1 VARS2 VAV2 VAV3 VCP VHL VIRMA VLDLR VN1R1 VN1R2 VOPP1 VPS13C VPS26B VPS33B VPS35 VPS35L VPS36 VPS4B VPS50 VPS52 VPS54 VRK2 VRK3 VRTN WAC WAPL WASHC2C WASHC4 WBP2NL WDCP WDHD1 WDR19 WDR20 WDR26 WDR44 WDR47 WDR59 WDR6 WDR62 WDR7 WDR76 WDR82 WDTC1 WFS1 WHAMM WHR1 WIPI2 WRN WRNIP1 WWP1 WWP2 XG XKR7 XPC XPNPEP1 XPO1 XPO7 XRCC2 XRRA1 YEATS2 YPEL1 YPEL3 YTHDC1 ZAP70 ZBED5 ZBTB1 ZBTB14 ZBTB24 ZBTB25 ZBTB26 ZBTB3 ZBTB33 ZBTB38 ZBTB39 ZBTB4 ZBTB44 ZC2HC1B ZC3H11A ZC3H12D ZC3H14 ZC3H4 ZC3H7A ZC4H2 ZCCHC18 ZCCHC7 ZCCHC8 ZDHHC13 ZDHHC17 ZDHHC23 ZDHHC7 ZER1 ZFAND4 ZFC3H1 ZFP90 ZFP91 ZFYVE1 ZFYVE9 ZKSCAN1 ZKSCAN3 ZKSCAN7 ZKSCAN8 ZMYM1 ZMYM3 ZNF101 ZNF107 ZNF138 ZNF142 ZNF160 ZNF174 ZNF175 ZNF18 ZNF200 ZNF224 ZNF225 ZNF227 ZNF23 ZNF234 ZNF251 ZNF264 ZNF266 ZNF280C ZNF292 ZNF318 ZNF320 ZNF329 ZNF334 ZNF335 ZNF337 ZNF33A ZNF33B ZNF34 ZNF345 ZNF346 ZNF354B ZNF365 ZNF367 ZNF383 ZNF384 ZNF385B ZNF397 ZNF414 ZNF417 ZNF418 ZNF419 ZNF425 ZNF43 ZNF438 ZNF449 ZNF470 ZNF490 ZNF500 ZNF510 ZNF512 ZNF514 ZNF526 ZNF550 ZNF558 ZNF566 ZNF575 ZNF589 ZNF594 ZNF599 ZNF606 ZNF608 ZNF611 ZNF624 ZNF652 ZNF664 ZNF667 ZNF674 ZNF682 ZNF687 ZNF691 ZNF704 ZNF708 ZNF718 ZNF736 ZNF737 ZNF740 ZNF76 ZNF766 ZNF772 ZNF776 ZNF782 ZNF785 ZNF79 ZNF791 ZNF821 ZNF83 ZNF835 ZNF836 ZNF839 ZNF841 ZNF85 ZNF850 ZNF860 ZNF92 ZSCAN32 ZSCAN5A ZW10 ZWILCH ZXDC

Column: 41598_2018_28528_MOESM5_ESM.xlsx-Anti-correlated_Genes_P_0_05-Unnamed_136
Caption: Supplementary Data Set 4
Genes (200): ACTR3 ADAM17 ADIPOR2 AGK ALG8 AMMECR1L ANAPC11 ANKRD49 ARF6 ARMC10 ATF7 ATP5MC3 ATP5PD ATP6V1E2 ATPAF1 AZI2 BABAM2 BANF1 BCR BIRC6 BTF3L4 BYSL C5orf24 CALM2 CANT1 CBLL1 CCNT2 CCT7 CDC42SE1 CDK5R1 CEBPZ CHLSN CHMP3 CIAO1 CLDND1 CLNS1A CNOT11 COPG2 CTNND1 CYB5R4 DDX6 DENND6A DHX15 DIS3 DNAJB6 DPY30 DUS4L DUSP11 EIF2AK3 EIF4G2 EIPR1 EMC1 EXOC7 EXOG FAM217B FASTKD1 FEZ2 FTSJ3 GABPA GABPB1 GEN1 GGNBP2 GPBP1 GPN1 GPS1 GSK3B GTF2E1 HADHB HAT1 HDHD3 HERC4 IFRD1 ILF3 IMMT INO80C ITGB3BP IVNS1ABP KCMF1 KDM3A KLF3 KLF5 KPNB1 LRIF1 LRPPRC LRRFIP2 MCFD2 MED17 METTL15 METTL2A METTL2B METTL5 MFSD11 MIX23 MLH3 MRPL19 MRPL30 MRPL35 MRPL58 MRPS5 MRPS7 MRS2 MSH2 MYO19 NAP1L4 NDUFAF5 NDUFB4 NDUFC2 NFE2L1 NIT2 OGG1 OMA1 PABPC1 PAFAH1B1 PAK1 PIGF PPIG PPM1B PPP2R2A PPP4R3B PRELID2 PRPF40A PSMD11 PSMD14 PSME4 PTCD3 PTPA PUM2 RAB10 RAB11A RAB34 RCE1 RETREG3 RMND5A RNASEH1 RNF103 RNF14 RNF181 RPIA RWDD3 SAAL1 SCOC SECISBP2 SETDB1 SETMAR SF3B6 SIN3A SLC3A1 SMARCA1 SNUPN SNX14 SOS1 SPAST SPDYA SPTSSA SS18 SS18L2 SSBP1 STAMBP STIL SUCLG1 SUMO2 SUMO3 TAF1D TCAIM TEFM TGFBRAP1 TIMM10 TMEM126B TPRKB TXNDC9 UBE2G1 UBE2V1 UBP1 UBR3 UHMK1 UNC50 USP33 USP39 USP40 VCF1 WASL XRCC4 YBEY YIPF4 YWHAQ ZCCHC17 ZMPSTE24 ZNF200 ZNF207 ZNF227 ZNF233 ZNF277 ZNF398 ZNF410 ZNF701 ZNF800 ZNG1A ZNHIT2 ZNHIT3 ZSCAN29

Column: 41598_2018_28528_MOESM5_ESM.xlsx-Anti-correlated_Genes_P_0_05-Unnamed_141
Caption: Supplementary Data Set 4
Genes (725): ABCA5 ABI2 ACACA ACTN1 ACVR2A ADAM10 ADAMTS8 ADCY5 ADGRF5 ADRB2 AGTPBP1 AJUBA AKAP9 AKR1C2 AKR1E2 ALCAM ALS2 ANAPC7 ANK3 ANKFY1 ANKIB1 ANKLE2 ANKRD12 ANKRD40 ANKRD50 AOPEP AP5M1 APOBEC3F APPL2 AQP4 ARHGAP12 ARHGAP21 ARHGAP24 ARHGAP29 ARHGAP8 ARHGEF12 ARHGEF2 ARHGEF26 ARHGEF28 ARPP19 ARV1 ASAH1 ASAP1 ATF7IP ATG5 ATL3 ATP1A2 ATP6V1E2 ATP8A1 ATP9B B3GALNT1 BBX BCAP29 BCLAF1 BEND7 BLTP1 BLTP3B BMPR1A BNIP3L BPTF BRD10 BTBD7 BTBD9 C2CD5 C2orf69 C5orf22 CADM1 CALD1 CALU CAMSAP2 CAND1 CANX CAPN2 CARMIL1 CAT CAV2 CCDC110 CCDC116 CCDC122 CCDC141 CCDC186 CCDC32 CCDC88A CCDC91 CCPG1 CD164 CD2AP CD36 CD46 CD47 CD55 CD58 CDC14B CDC42BPA CDC73 CDK5RAP2 CEACAM6 CEP290 CERT1 CHD3 CHD9 CHM CHML CHMP2B CLCC1 CLDN12 CLDND1 CLIC5 CLIP1 CLOCK CNOT7 CNTLN CNTN4 COBL COL21A1 COPS2 COX20 CPLANE1 CPNE3 CREB3L4 CRK CRLS1 CRPPA CSDE1 CTDSPL2 CUL5 CUX1 CWC27 CWF19L2 CXADR CYB561 CYP11A1 CYP51A1 DAPK1 DAZAP2 DCAF6 DCTN4 DCUN1D1 DCUN1D2 DCUN1D4 DDI2 DDX39B DDX46 DEDD DEK DENND1B DGKD DHRS3 DHX29 DHX40 DHX9 DIAPH2 DICER1 DIS3 DLG1 DNAJC18 DNAJC21 DNAL1 DNM2 DOCK9 DPH3 DPP8 DPPA3 DSG2 DSTN DUSP10 DYNC1LI2 DYNLT3 EBLN2 EGFR EIF2AK4 EIF4G2 EIF4G3 ELMO2 EMC2 EMCN EMSY ENPP4 ENTPD5 EOLA1 EP400 EPB41L5 EPM2A EPN2 ERI2 ESF1 ESYT2 ETFBKMT ETV1 EVI5 EXOC3L1 EXPH5 EYA3 FADS1 FAM111A FAM13C FAM184A FCHO2 FEM1B FER FERMT2 FGD6 FILIP1 FKBP7 FMN1 FMNL2 FMR1 FNBP1L FNIP2 FOXN3 FOXP1 FREM2 FRMD3 FRMD4B FTO GAB3 GALC GALNT5 GAPVD1 GCC2 GCNT2 GGPS1 GJA5 GLIPR1L2 GLO1 GLS GLUD1 GNAQ GOLGA4 GOLGA5 GOLGB1 GPBP1 GPD2 GPM6B GPR161 GRAMD1C GSK3B GTF3C4 HBP1 HECTD1 HERC3 HES6 HLF HMGCR HMGN5 HNRNPK HNRNPM HNRNPU HPS5 HUWE1 HYAL1 IDE IFT80 IK ILDR1 IQGAP1 IREB2 ITGA1 ITGB6 ITGB7 ITM2B ITPRID2 JAG1 JMJD1C JPH1 KANSL1L KAT2B KBTBD4 KCTD18 KDSR KIAA1217 KIAA1328 KIF1B KIF3A KIF3B KIF5B KITLG KLF17 KLF5 KLHL2 KLHL24 KLHL27 KMT2C KRR1 KTN1 LACC1 LAMP2 LANCL1 LARP1B LARP4 LATS1 LCA5 LCOR LDHA LGALS8 LGI4 LIAS LIMK2 LIMS2 LINS1 LMBRD1 LMO7 LRRC36 LRRC40 LRRFIP1 LRRK2 LRRN3 MACC1 MACF1 MAGI1 MAGI2 MAGI3 MAP2 MAP2K4 MAP3K13 MAP3K4 MAP9 MAPK8 MAPK9 MAPRE2 MARVELD3 MATR3 MBOAT2 MBTPS2 MCM8 MCTP1 MECOM MED1 MED12 METTL3 MFN1 MFSD11 MIA3 MID1 MIGA1 MITF MOB1B MOB4 MPDZ MRPL11 MSH6 MTA1 MTMR10 MTMR2 MUCL3 MYNN MYO5A MYO5C MYO6 MYO9A NAA60 NANP NAPEPLD NAV2 NBAS NBEAL1 NBR1 NCKAP1 NCKAP5 NCOA4 NCOA5 NCOA7 NCOR1 NDUFAF3 NECTIN3 NEDD1 NEK4 NEK6 NEMF NF1 NFE2L2 NFIA NFYB NHLRC2 NIPBL NKAPD1 NMD3 NOTCH4 NPNT NPTN NR1D2 NR3C2 NSD1 NSD3 NT5C3A NTRK3 NUCKS1 NUFIP2 NUMA1 OCLN OCRL ODAD1 OFD1 OPA1 ORC3 ORC4 OSBPL1A OSBPL8 OSGIN2 OXR1 PABPC1 PABPC1L PAK4 PALM2AKAP2 PALS1 PANK3 PAPOLA PARN PARP14 PAX6 PAXBP1 PCDHGA4 PCGF3 PCLO PCM1 PCNP PDE8B PDSS2 PDZD2 PENK PER3 PGRMC2 PHACTR2 PHACTR3 PHF3 PHTF2 PIBF1 PIK3C2A PIK3CB PIK3R3 PIP5K1B PJA2 PKN2 PLCE1 PLEKHA1 PLEKHA3 PLN PLS1 PLS3 POLD2 POLI POLK POLR1B PPARA PPIG PPIP5K2 PPP1R9A PPP2R3A PPP2R5C PPP2R5E PPP3CA PPP3CB PPP4R3B PRKAR1A PRKG2 PRMT2 PRP4K PRPF18 PRPF40A PRPSAP1 PRRC2C PRXL2A PSEN1 PSIP1 PTAR1 PTBP3 PTP4A2 PTPN11 PTPN12 PTPN20 PTPN21 PTPN5 PTPRK PYROXD1 RAB11FIP2 RAB18 RAB23 RAB28 RAB5A RAB6A RAB6D RABEPK RABGAP1 RABGAP1L RAD17 RALGAPB RANBP6 RAP1A RAPGEF6 RASAL2 RASD2 RASSF5 RASSF6 RASSF8 RB1CC1 RBBP8 RBM12 RBM41 RBM7 RBMS3 RCAN2 RDX REEP5 RHOQ RHOT1 RICTOR RIMKLA RIOK3 RLIG1 RNASE4 RNF128 RNF13 RNF138 RNF180 RNF6 RNPC3 RO60 RRP1 RRP15 RSBN1 RSF1 RSU1 RTN4 RUFY2 SAMD9 SANBR SCAMP1 SCEL SEC14L4 SEC24B SEC31A SEC62 SEC63 SEL1L SERINC1 SETD3 SETX SFI1 SH2D4A SH3BGRL2 SHLD2 SHOC2 SHROOM3 SHROOM4 SHTN1 SIRT1 SLAIN2 SLC11A2 SLC16A4 SLC25A14 SLC25A36 SLC25A46 SLC2A13 SLC30A9 SLC39A8 SLC44A3 SLC6A12 SLFN5 SLMAP SLTM SMAD2 SMAD5 SMARCA4 SMARCA5 SNURF SNW1 SNX13 SON SORBS1 SORBS2 SORCS1 SOS1 SPATA7 SPECC1L SPIDR SPIN1 SPRED1 SPTBN1 SPTLC1 SQLE SREK1 SRGAP2 SRR STAM2 STAMBP STARD4 STOM STT3B STX17 SUMF2 SUPT6H SVIL SYDE2 SYNE2 SYNJ2BP SYNM TAB2 TAB3 TADA1 TANC2 TANK TASP1 TAX1BP1 TBC1D15 TBC1D19 TBC1D5 TCEAL9 TCP11L1 TCP11L2 TEAD1 THAP5 THOC2 TIRAP TJP2 TMBIM1 TMEM167B TMEM168 TMEM260 TMEM91 TMTC3 TNFRSF19 TOM1L1 TOM1L2 TOR1AIP2 TRAK2 TRIM11 TRIP11 TRIP12 TRIQK TRPM6 TRRAP TSC1 TSLIG3B TSPYL2 TTC14 TTC23 TTC3 TTC39A TTLL7 TTPA TUBA3E TUT4 TVP23C TWF1 TXNL1 U2SURP UBE2V2 UBE3C UBL3 UBR3 UBR4 UBXN4 UFL1 UFM1 USF3 USO1 USP1 USPL1 UTP14C UTRN VAMP3 VCP VEPH1 VEZF1 VPS13A VPS13D VPS26A VPS29 VPS54 VPS8 VTI1B WASL WBP4 WDR19 WDR62 WFDC10B WNK1 WWC1 WWC2 WWTR1 XIAP YES1 YIPF6 YY1AP1 ZBTB1 ZBTB10 ZBTB26 ZBTB43 ZBTB44 ZC3H12C ZC3H13 ZC3H14 ZDHHC20 ZFAND1 ZFAND4 ZFHX3 ZFYVE26 ZHX1 ZMYND8 ZNF106 ZNF184 ZNF226 ZNF277 ZNF326 ZNF415 ZNF451 ZNF473 ZNF581 ZNF589 ZNF600 ZNF608 ZNF654 ZNF664 ZNF704 ZNF778 ZNF800 ZNF808 ZNF839 ZNHIT3 ZRANB2 ZSCAN29 ZSCAN30 ZSCAN31 ZSCAN32 ZZEF1

Column: 41598_2018_28528_MOESM5_ESM.xlsx-Anti-correlated_Genes_P_0_05-Unnamed_146
Caption: Supplementary Data Set 4
Genes (821): ABAT ABCC10 ABHD16A ABLIM2 ABTB1 ACBD7 ACTN2 ADAMTSL2 ADCY3 ADD1 ADGB ADGRA1 ADGRB2 ADH1A AFF2 AGBL4 AGER AGTPBP1 AHDC1 AIFM1 AKAP6 AKTIP ALDH2 ALDH3B1 ALX1 AMOT AMPH ANGPT1 ANGPTL5 ANKMY1 ANKRD18A ANKRD23 ANKRD35 ANKS3 ANO1 ANTXR1 AOC2 AP4M1 APBB1 APBB2 AQP1 AQP5 ARAP3 ARHGAP33 ARHGAP42 ARHGEF10 ARHGEF37 ARHGEF4 ARHGEF7 ARL6 ARMC2 ARMH1 ARVCF ARX ASIC3 ASIC4 ASTE1 ATAD3A ATOH8 ATP12A ATP2A3 ATP4B ATP5F1A AXIN2 B4GALNT2 B4GALT7 BAIAP3 BARX2 BAZ2A BCAR3 BCAS1 BEGAIN BEND5 BLCAP BRF1 BRICD5 BSG BTBD3 BTG4 C10orf95 C11orf16 C19orf44 C1QTNF2 C1QTNF7 C1orf141 C1orf198 C1orf87 C20orf96 C22orf23 C2CD2L C2orf81 C3orf18 C6orf118 C7orf57 C8G CACNA1C CACNA1H CACNB1 CACNG6 CALM3 CAMKK2 CAP2 CAPN10 CAPS CARD9 CATIP CATSPERD CBFA2T2 CBFA2T3 CBLB CBX1 CBY1 CC2D1A CC2D2A CCDC102A CCDC146 CCDC157 CCDC159 CCDC166 CCDC178 CCDC181 CCDC191 CCDC40 CCDC74A CCDC74B CCDC81 CCDC89 CCM2L CCN6 CCND1 CCP110 CD22 CD4 CDC25B CDC42BPG CDK3 CDO1 CEL CELF3 CEP126 CEP57L1 CEP85 CERKL CES2 CETN2 CFAP100 CFAP119 CFAP20DC CFAP276 CFAP298 CFAP52 CFAP58 CFAP73 CFAP96 CFDP1 CFL2 CHCHD6 CHD5 CHST14 CHST5 CHST6 CHURC1-FNTB CIMIP2B CIMIP2C CLBA1 CNGA4 CNTD1 CNTN4 COL4A5 COPS7B CORO2B CORT CPEB1 CRIP2 CRISPLD1 CROCC CSAD CSTPP1 CTDSP1 CWC15 CYB5D2 CYP2U1 CYP4X1 DBN1 DCDC1 DCTN1 DEGS2 DHRS1 DHRS11 DISP3 DLK2 DMD DMPK DMRT2 DNAAF1 DNAAF10 DNAAF3 DNAAF5 DNAAF6 DNAAF8 DNAAF9 DNAH12 DNAI4 DNAJB13 DNASE1L1 DNER DOK7 DORIP1 DPCD DPP6 DRC11 DRD1 DSCAML1 DST DYRK1B DZIP1L ECRG4 EDNRB EFCC1 EFHB EFHC1 EFHC2 EID2B EIF4ENIF1 ELAVL4 ELMOD3 ELOB EML1 ENTPD5 ENTREP2 EPPIN-WFDC6 ERN2 ESPN ESRRG ESS2 EVPLL EXD3 EXOG EYA1 EYA4 FAAP20 FAIM FAM13C FAM187B FAM216B FAM219B FAM227B FAM53B FAM86B2 FBF1 FBN3 FBXO15 FBXO44 FDXR FGF10 FGFBP3 FGFR4 FHAD1 FHL1 FHOD3 FIBIN FKBP6 FKBP9 FLI1 FLNB FMO5 FMR1 FOXI1 FOXI2 FRAT1 FRAT2 FRMD6 FRRS1L FRS3 FSIP1 FUZ FXYD1 FXYD3 FZD1 GALNT17 GARIN1A GAS2L1 GAS2L2 GAS7 GATD1 GDF10 GDPD5 GIGYF1 GJB5 GJB7 GLUL GMNC GNAZ GOLGA8A GPANK1 GPHRA GPN1 GPR156 GPR162 GPSM1 GRAMD2A GRAMD2B GREM2 GRID1 GRIN1 GRIN3A GRM5 GSTM5 GTF2A1L GTF2I GTF2IRD2B GUCA2B GYPE HCN4 HEY1 HHATL HMGN5 HOATZ HOGA1 HOXB3 HOXB4 HRAS HSD11B1L HSD17B13 HSD17B3 HSF2 HSPA12B HYAL2 ICA1L IDS IFFO1 IFT22 IFT54 IFT88 IGFBP2 IK IL17D IL17RC IL22RA1 INCA1 INMT INPP5E INSC INSYN1 IQCH IQSEC1 IQSEC2 IRX5 ISYNA1 ITGB1BP2 ITM2C JADE1 JAG2 JRK KALRN KANK4 KAT8 KATNAL2 KATNB1 KAZN KCNH2 KCNMB2 KCNS3 KDM8 KHDC1 KHDC1L KIF19 KIF26A KIF7 KIF9 KIFC3 KLC4 KLHL38 KLK11 KRABD3 KREMEN1 KRT15 L3MBTL1 L3MBTL2 LCAT LDB3 LEFTY1 LENEP LFNG LGALS9B LHFPL6 LIMS2 LMNTD1 LNP1 LOC728392 LPAR2 LPAR3 LPIN3 LRFN2 LRRC10B LRRC18 LRRC24 LRRC27 LRRC56 LRRC71 LRTOMT LSM14A LSM14B LTBP4 LYRM9 LZTS2 MAOB MAP3K3 MAP4 MAP4K4 MAP6 MAP7D2 MAPK10 MAPK15 MAPK3 MAPKAP1 MARF1 MAU2 MBD1 MCC MCM7 MCTP1 MDH1B MED15 MED24 MGAT3 MIA2 MIEF2 MKX MMS22L MOK MORN1 MORN5 MROH7 MROH9 MRPL21 MRPL46 MRPS21 MS4A8 MSI1 MSRB3 MTA1 MTFR1L MTMR11 MTUS2 MVB12A MYLK3 MYOZ1 MYZAP MZF1 NAPB NAXD NBEA NBPF1 NCK2 NCR1 NDRG2 NEK11 NEK6 NET1 NFYC NGEF NHLRC4 NIPBL NKX6-2 NME7 NMRK2 NODAL NPNT NPY2R NR2C2 NRBP2 NSMCE4A NSRP1 NT5DC2 NTF3 NTN1 NXF2 NXNL2 NXPH3 OBSCN OCA2 ODAD1 ODAD2 OGG1 OR1J2 OSBPL7 OXGR1 P2RX1 PACRGL PAFAH1B1 PAQR6 PARD3 PARP2 PATJ PATZ1 PCDH18 PCDHB10 PCED1B PCIF1 PCYT1B PDE8B PDPN PDZRN4 PFN2 PGM5 PHC1 PHF12 PIAS3 PIK3IP1 PIRT PIWIL2 PKD1 PKIG PKNOX2 PKP4 PLB1 PLCB4 PLCG1 PLCH2 PLEKHA7 PLPP2 PLPPR3 PLXNB2 PLXNB3 PNISR PNKP POFUT1 POLL POU2AF3 POU4F3 PPIE PPIG PPOX PPP1R13L PPP1R16A PPP1R1A PPP1R21 PPP1R36 PPP1R7 PPP2R3B PRDM8 PRIMPOL PRKRIP1 PRMT2 PRMT8 PRR14 PRR19 PRRT2 PRSS12 PSD3 PSRC1 PTGES2 PTK6 PTPRA PTPRD PYCR2 PZP RAB44 RABGAP1 RABL2B RAPGEFL1 RASL11B RASSF6 RBM24 REEP1 REPS1 RGL1 RGMB RGS11 RGS12 RGS22 RGS7BP RHBDD2 RIBC1 RIC8B RIIAD1 RILPL1 RIPOR3 RND2 RNF112 RNF14 ROBO2 ROPN1B ROPN1L RPGRIP1L RPL14 RPS28 RPS6KL1 RPUSD1 RSPH10B RTCA RTN1 RUFY2 RXFP2 RXRA S100A13 SACK1F SAP30BP SARM1 SAXO2 SAXO4 SCARA3 SCD5 SCGB1A1 SCRN2 SCRN3 SDAD1 SDR39U1 SEC24B SEPHS1 SERPINC1 SERTAD4 SGCG SH2D3C SHANK2 SHC4 SHISA6 SIRT3 SIX1 SLC23A1 SLC24A1 SLC25A29 SLC26A1 SLC26A5 SLC29A1 SLC31A2 SLC44A2 SLC4A11 SLC4A8 SLC51A SLC5A1 SLF2 SLITRK3 SLITRK6 SMARCB1 SMIM19 SMTN SNAPC4 SNCAIP SOWAHA SOX13 SOX2 SPACA9 SPAG6 SPAG8 SPATA13 SPATA18 SPATA33 SPATC1L SPEF1 SPEF2 SPIRE2 SPMIP6 SPOP SPPL3 SPRYD3 SPRYD7 SRCIN1 SRGAP3 ST3GAL6 ST6GAL2 ST6GALNAC2 STARD3 STARD9 STAT6 STEAP2 STK25 STK33 STOML1 STOX1 STYXL1 SULT1A2 SULT1E1 SUN1 SVIL SYNM SYT4 SYTL2 TAB1 TAF1C TAGLN3 TAS2R1 TBC1D17 TBC1D8 TBX19 TBX2 TBX5 TCEA3 TCF21 TEDC1 TEKT3 TENM1 TGFB2 THAP10 THAP3 TLE5 TM2D3 TMEM128 TMEM143 TMEM150C TMEM184B TMEM205 TMEM61 TMEM74B TMEM9 TMEM91 TMEM94 TMIE TMPRSS3 TMPRSS5 TMPRSS6 TNFRSF19 TNFSF13 TNN TNNC2 TNNT3 TOGARAM2 TOMM40L TP53AIP1 TP63 TP73 TPPP TPPP3 TRAK1 TRAP1 TRIM29 TRIM3 TRIM9 TRIP10 TRNP1 TRPT1 TRPV6 TSNAXIP1 TSPOAP1 TTLL1 TTLL10 TUB TUBB8 TUBG2 TUSC3 TUT4 TXNRD2 UBOX5 UBXN11 UCKL1 UNC119B UPF3A UPF3B USH2A USHBP1 USP21 VEGFA VRK2 VTCN1 VWA3A VWA7 WBP1L WDR13 WDR19 WDR54 WDR90 WDR93 WFDC6 WHRN WIPF3 WNK2 WNT5B WRNIP1 WWP2 YJU2B ZBTB12 ZBTB40 ZCWPW1 ZDHHC1 ZDHHC13 ZFR2 ZFYVE27 ZKSCAN3 ZKSCAN5 ZMAT4 ZMYND10 ZNF148 ZNF174 ZNF184 ZNF20 ZNF205 ZNF212 ZNF251 ZNF273 ZNF345 ZNF396 ZNF414 ZNF425 ZNF446 ZNF468 ZNF493 ZNF501 ZNF506 ZNF517 ZNF552 ZNF57 ZNF580 ZNF587 ZNF599 ZNF607 ZNF681 ZNF682 ZNF692 ZNF696 ZNF706 ZNF707 ZNF780A ZNF839 ZNF853 ZNF875 ZNRF1 ZSCAN1 ZSCAN18 ZSCAN20 ZSCAN32

Column: 41598_2018_28528_MOESM5_ESM.xlsx-Anti-correlated_Genes_P_0_05-Unnamed_151
Caption: Supplementary Data Set 4
Genes (210): ABCB11 ABHD15 ABR ADAM29 ADAP2 ADARB1 ADGRE2 AGL AKAP12 ANKRD55 APBB1IP ARHGAP1 ARHGEF6 ARL13B ATG7 BANK1 BBOX1 BBS9 BRME1 C2CD4C C3 C4B CACUL1 CADM3 CARD8 CCDC77 CCM2 CCN1 CD37 CEACAM1 CEACAM5 CELF2 CHD3 CILP CILP2 CIMAP1D COL27A1 COL6A3 CORO2B CPEB1 CPEB2 CREB3L2 CUX1 CYB561D1 DCAF10 DEMA1 DGKH DGUOK DMKN DMRTA2 DOK7 EDA EGR3 EHD2 ENC1 EPB41L2 EPN2 FAHD1 FAM219A FEZF1 FHL1 FLRT2 FOXRED2 FYN GASK1B GCGR GDF6 GGT5 GLG1 GLP2R GMEB1 GMIP GNA14 GPR137 GRIN3B GTF2IRD2B GTPBP3 H6PD HDAC8 HES6 HNRNPR HSD11B1L HSPA1L HSPG2 IER2 IGF1 INCENP IQSEC2 IRAK4 ITGAX JOSD2 KBTBD4 KLC1 KLF12 KLHL10 KLHL29 KRT84 LMO2 LTBP4 MAN1C1 MAP3K12 MAP3K5 MAT1A MBNL3 MCMDC2 MED12 MEI1 MIF4GD MOXD1 MTUS1 MUC16 MYADM MYB N4BP2L2 NCOA7 NDUFAF3 NEXN NFASC NGLY1 NHSL2 NME6 NOX5 NR3C2 NR4A2 NSD2 NSUN4 OARD1 PAK6 PAQR6 PARD3 PARP15 PARP8 PAX5 PCDH18 PCDHGA11 PFKM PHLDB2 PIP5K1C PLAC1 PLEKHA4 PLEKHG5 PLS3 PLSCR4 PLXNA4 POLN POLR2J2 PPIL2 PRR5 PRRT3 PSORS1C1 QKI QRICH1 RAD17 RBL2 REEP2 RELT RIMBP3 RIMBP3C RIMS1 RNF135 RNF214 RUNX1 SCML4 SCYL1 SEMA3D SERINC5 SFXN3 SLC12A5 SLC25A43 SLC28A3 SLC46A1 SMARCA2 SMIM8 SMN2 SNX18 STRA6 SUN2 TARBP2 TBC1D8B TCP11L1 TDRD10 TDRD5 TGFBR2 TGFBR3 TJP3 TMC5 TMEM63C TNFSF9 TNNT1 TP73 TRANK1 TRPC4 TRPM4 TTN TYMP USP9X XKR3 XRRA1 ZBTB47 ZBTB48 ZC3H12D ZFP36L2 ZNF200 ZNF213 ZNF280D ZNF554 ZNF584 ZNF629 ZNF837 ZSCAN5A
